Paper: PMC9231702
Gene lists read by software from the paper's tables and supplementary files (Rummagene). Names were converted to human gene symbols, whatever the organism studied; row order is not kept.

Column: pone.0269628.s002.xlsx-Sheet1-GENE
Caption: Ancient samples containing pathogenic variants considered in this study.(XLSX)  Click here for additional data file
Genes (6): EDAR, F11, HBB, MAOA, PAH, SLC12A6
